Paper: PMC4592828
Source: Rummagene, which extracts columns of genes from supplementary tables. Genes are given as human symbols even where the study used another organism, and not in the table's order.

Column: v1.xml-Table_I-Gene
Genes (9): COL1A1, COL3A1, FN1, HPRT1, IL10, MYCN, TERT, THBS4, WT1
